Gene lists read by software from the paper's tables and supplementary files (Rummagene). Names were converted to human gene symbols, whatever the organism studied; row order is not kept.

Genes (1814): A2ML1, AADAC, AAGAB, AARD, ABCA12, ABCA4, ABCB11, ABCC12, ABCC4, ABCD3, ABCG2, ABHD17C, ABI1, ABL2, ABLIM1, ACACB, ACER2, ACKR3, ACKR4, ACKR5, ACSBG1, ACSF2, ACSS1, ACTL7B, ACTR3, ACVR1, ACVR1B, ACVR2A, ADAM22, ADAM9, ADAMTS20, ADAT2, ADCY2, ADCY7, ADD3, ADGRA3, ADGRB3, ADGRD1, ADGRF1, ADGRF4, ADGRG7, ADGRL2, ADGRL3, ADGRV1, ADISSP, ADRA2A, ADRA2B, ADRB1, ADRB2, ADTRP, AEBP2, AFAP1L1, AFF1, AGA, AGAP3, AGK, AGPAT4, AGR2, AGR3, AHCYL2, AHNAK, AHNAK2, AHR, AIFM2, AJUBA, AKAP13, AKAP6, AKNAD1, ALDH3B2, ALDH8A1, ALLC, AMER3, AMN, AMOTL1, AMOTL2, ANGPT1, ANGPTL2, ANK1, ANK3, ANKDD1B, ANKH, ANKRD33B, ANKRD40, ANKRD46, ANKRD50, ANKRD55, ANKRD7, ANKS1B, ANKS6, ANO1, ANXA1, ANXA7, AP1G2, AP1S3, AP4E1, AP4S1, APMAP, AQP7, AREG, ARF6, ARFGAP2, ARFGEF1, ARHGAP21, ARHGAP25, ARHGAP30, ARHGAP32, ARHGAP42, ARHGEF26, ARHGEF28, ARHGEF3, ARHGEF37, ARID1B, ARID5B, ARL14, ARL4A, ARL5B, ARL6IP6, ARL8B, ARPC1A, ARRDC4, ASAH1, ASAP1, ASAP2, ASB7, ASTL, ASXL3, ATAD2B, ATF1, ATF7IP, ATF7IP2, ATG12, ATM, ATOSA, ATP10D, ATP12A, ATP1A1, ATP1B1, ATP1B3, ATP2A2, ATP2B4, ATP2C1, ATP5PO, ATP6V0D1, ATP6V1G3, ATP6V1H, ATP8B1, ATXN1, AVEN, AZIN1, B3GAT2, B4GALNT2, BAALC, BANK1, BAP1, BARD1, BARX2, BBS10, BBX, BCAR3, BCAS2, BCAS4, BCHE, BCKDHB, BCL10, BCL11A, BCL2L10, BCL6, BCO1, BDH1, BDKRB1, BDNF, BHLHE22, BHLHE41, BICD2, BIRC3, BLNK, BMAL1, BMF, BMP2, BMPR1B, BMS1, BNC1, BOC, BORA, BRD7, BRINP1, BRPF1, BTBD16, BTBD3, BTC, BTG3, BUB3, BUD13, C11orf58, C11orf91, C12orf56, C14orf180, C15orf62, C1S, C1orf105, C1orf116, C1orf21, C1orf226, C20orf144, C2CD2, C2orf76, C3orf52, C4orf51, C6orf118, C6orf132, C6orf141, C7orf25, C8orf74, C9orf152, CA12, CA13, CABCOCO1, CABLES1, CACHD1, CACNA1E, CACNA2D1, CACNB4, CALB2, CALCRL, CALHM6, CALM2, CALML5, CALN1, CAMK2A, CAMK2D, CAPZA2, CARMIL1, CASP14, CASQ2, CAST, CASZ1, CAVIN4, CBLC, CBLN1, CBR4, CC2D2A, CCDC12, CCDC149, CCDC171, CCDC185, CCDC34, CCDC6, CCDC71L, CCDC85C, CCKBR, CCL20, CCL27, CCL28, CCN6, CCNY, CCSER2, CCZ1B, CD2, CD44, CD47, CD82, CD83, CD9, CD93, CDAN1, CDC42BPG, CDC42EP4, CDC42SE2, CDCA7L, CDCP1, CDCP2, CDH1, CDH12, CDH18, CDH2, CDH20, CDH26, CDH5, CDH8, CDH9, CDIN1, CDK17, CDK6, CDKAL1, CDKN2AIP, CDKN2B, CDON, CEACAM19, CEBPA, CEBPD, CECR2, CELA3B, CELSR2, CEMIP2, CENPU, CEP112, CEP120, CFAP263, CFAP90, CFDP1, CGAS, CHL1, CHRM5, CHRNA9, CHSY3, CIDEA, CILP, CIPC, CIROZ, CISD2, CITED2, CKAP4, CKB, CKMT2, CLCA2, CLCF1, CLCN4, CLDN1, CLDN12, CLDN16, CLDN17, CLDN24, CLDN4, CLDND1, CLEC16A, CLEC19A, CLEC2B, CLEC7A, CLINT1, CLIP1, CLXN, CMTM8, CNGA4, CNIH3, CNKSR3, CNOT12, COBL, COBLL1, COG7, COL12A1, COL17A1, COL21A1, COL4A4, COL7A1, COMP, COPRS, COQ2, CORO2A, COXFA4, CPM, CPNE5, CPOX, CRABP2, CRACDL, CREB5, CRIM1, CRISPLD2, CRTAM, CRYBG2, CRYBG3, CS, CSNK2A1, CSRNP3, CSRP2, CST7, CSTA, CSTB, CTAGE1, CTBS, CTNNBIP1, CTNND1, CTSC, CTSH, CTSV, CTTNBP2, CUL2, CUL4B, CWC15, CWC22, CWC27, CWH43, CXADR, CXCL2, CXCR1, CXorf49, CYB5A, CYB5R1, CYB5R2, CYP24A1, CYP26B1, CYP27C1, CYP39A1, CYREN, DAAM1, DAD1, DAOA, DAP, DAPP1, DARS1, DCHS2, DCN, DCTD, DDAH1, DDX11, DDX25, DDX47, DDX59, DEFB1, DENND10, DENND4C, DEPDC5, DESI2, DGKH, DHFR, DHRS12, DHX35, DIO2, DISP1, DIXDC1, DLG2, DLG5, DLGAP4, DLK1, DLX3, DLX6, DMAC1, DMBX1, DMRTA1, DNAH5, DNAJB2, DNAJB6, DNAJC5B, DNAJC6, DNMT3B, DOCK10, DOCK9, DPH6, DPP10, DPP4, DPY19L1, DRAM1, DRC9, DRGX, DSC1, DSC3, DSE, DSG1, DSG2, DSG3, DST, DTL, DTNBP1, DUSP10, DUSP16, DUSP5, DUSP7, DUSP8, DYNAP, DYNC1LI1, DYRK1A, DZIP1L, E2F8, EBLN2, ECE1, ECT2L, EDIL3, EDN1, EDN2, EED, EEF2K, EFCAB11, EFEMP1, EFHB, EFNA5, EGF, EGFR, EGLN3, EGR1, EGR2, EGR3, EHD3, EHF, EIF4E, EIF4EBP1, EIPR1, ELAVL2, ELF1, ELF2, ELF3, ELK3, ELOVL4, ELOVL6, EMCN, EML6, EMP1, EMP2, ENAH, ENKUR, ENOPH1, ENTPD4, EPAS1, EPB41L4A, EPB41L4B, EPGN, EPHA1, EPHA2, EPHA3, EPHA4, EPHB1, EPHB3, EPHB6, EPS8, ERG, ERLIN1, ERN1, ESM1, ESRP1, ETAA1, ETS1, ETV1, ETV3, EVC, EVL, EVPL, EXPH5, EXT1, EXTL2, EZH2, EZR, F2RL1, F3, FA2H, FAABTP, FABP12, FABP5, FABP6, FABP7, FAIM, FAM110C, FAM131C, FAM13A, FAM161A, FAM167A, FAM174A, FAM177B, FAM178B, FAM181A, FAM20A, FAM216B, FAM241A, FAM3C, FAM76B, FAM9B, FANK1, FARSB, FAT2, FBLN1, FBRSL1, FBXL19, FBXO15, FBXO32, FBXO5, FBXW12, FDFT1, FERMT1, FEZ2, FGD2, FGD6, FGF1, FGFBP1, FGFBP3, FGFR1, FGGY, FGL1, FHAD1, FHDC1, FHIP1A, FHIT, FHL2, FLNB, FLRT3, FMNL2, FMO1, FNDC3A, FNDC3B, FNDC9, FNTA, FOLH1, FOS, FOXE1, FOXI3, FOXJ2, FOXN1, FOXN2, FOXN3, FOXP1, FRMD4A, FRMD4B, FRMD6, FRRS1L, FRS2, FRY, FRYL, FST, FSTL4, FTHL17, FUNDC1, FXYD4, FYB2, FZD6, GAB4, GABRA4, GADD45A, GALNT15, GALNT17, GALNT18, GALNT3, GALNT7, GAREM1, GAS1, GAS7, GATA3, GATA6, GATB, GBE1, GCA, GCLM, GCNT4, GFM1, GFM2, GHR, GHSR, GINS3, GIPC2, GJA1, GJA10, GJA5, GJB3, GLI3, GLOD4, GLS, GLT1D1, GLTP, GLYATL1, GLYATL2, GMDS, GNAT3, GNB4, GNG12, GNPNAT1, GNS, GOLGA7B, GPAM, GPD2, GPNMB, GPR156, GPR15LG, GPR180, GPR37, GPR37L1, GPR6, GPR84, GPR87, GPT2, GPX2, GPX3, GPX8, GRAMD2B, GRAMD4, GRB14, GRHL1, GRHL2, GRHL3, GRID1, GRID2, GRIK2, GRIK5, GRIP1, GRIP2, GSG1L, GSK3B, GSR, GSTA3, GTF2A1, GTF2IRD1, GTF3C1, GUCY1A2, GUCY2F, H4C6, HACD3, HACE1, HAS1, HAS2, HASPIN, HBEGF, HDC, HEATR5A, HECTD1, HEMK2, HEPHL1, HES1, HHLA2, HILPDA, HINT1, HINT3, HLA-E, HLF, HMGCR, HNRNPA3, HNRNPD, HOMER2, HOPX, HR, HRH1, HRH2, HS3ST3A1, HS6ST1, HSD17B2, HSF2, HSPA9, HSPB1, HSPB3, HSPBAP1, HSPH1, HTRA3, HYAL4, IBTK, ID1, ID3, ID4, IDH2, IDI2, IFFO2, IFNGR2, IFNK, IGFBP3, IGSF9, IGSF9B, IKBKB, IKZF2, IL12RB2, IL18, IL20RA, IL23R, IL24, IL36R, IL38, IL7, IMMP2L, IMPA2, ING2, INO80C, INPP1, INPP4B, INPP5A, INSYN2A, IPCEF1, IPPK, IQGAP2, IRAG2, IRAK1BP1, IRF2BP2, IRF5, IRF6, IRS1, IRX2, IRX4, ITGA2, ITGA3, ITGAV, ITGB1BP1, ITGB6, ITGBL1, ITPRID2, ITPRIP, ITSN1, IVL, IYD, JADE2, JAK1, JAK2, JARID2, JDP2, JMJD7, JMJD7-PLA2G4B, JPT2, KALRN, KANK1, KAT14, KAT2B, KATNIP, KAZN, KCNB2, KCNC1, KCNC2, KCNG1, KCNH5, KCNH8, KCNIP3, KCNJ15, KCNJ6, KCNK1, KCNK10, KCNMA1, KCNN1, KCNS3, KCNU1, KCNV1, KCP, KCTD1, KCTD3, KCTD4, KDM4B, KGD4, KHDC1, KHDC1L, KHDRBS3, KIAA0408, KIAA1217, KIF13B, KIF16B, KIF21A, KIF26B, KIF2A, KIF4B, KIF5B, KIFC3, KLF10, KLF13, KLF3, KLF4, KLF5, KLF6, KLHDC8A, KLHL38, KLK5, KLRG2, KPNA7, KRR1, KRT5, KRT80, KRTAP19-8, KRTAP21-1, KRTAP24-1, KSR1, KY, L1TD1, LAD1, LAMA2, LAMA3, LAMB4, LAMC2, LAMP1, LAPTM4A, LARGE2, LBR, LCE1C, LCORL, LDLRAD1, LFNG, LGR5, LGR6, LHFPL2, LIMK1, LIPC, LIPG, LIPH, LITAF, LMO1, LMO7, LMTK2, LMX1A, LNX1, LPAR3, LPCAT2, LRATD1, LRIG3, LRP11, LRP6, LRRC1, LRRC17, LRRC20, LRRC4, LRRC8D, LRRFIP2, LRRK2, LRRN2, LRRN3, LSM5, LSS, LTBP1, LTBP2, LURAP1L, LUZP2, LY6G6D, LY9, LY96, LYN, LYPD6B, LYRM1, MAF, MAGEF1, MAL2, MAML3, MAN1A2, MAP1B, MAP1LC3A, MAP2, MAP3K7, MAP3K7CL, MAP3K8, MAP7, MAPK4, MAPK8, MAPRE2, MARK1, MAST4, MATN2, MAX, MBD1, MBD2, MBD4, MBIP, MBL2, MBNL1, MBP, MCC, MCEE, MCF2L, MCFD2, MDH2, ME2, ME3, MECOM, MED10, MED30, MED4, MEF2A, MEIG1, MEMO1, MEP1A, MET, METTL17, MEX3C, MGAT5, MGST2, MICAL2, MICAL3, MICALL1, MICU2, MIGA1, MITF, MKRN2OS, MLLT10, MLXIPL, MMD, MMP28, MMUT, MOB3C, MOCS3, MPHOSPH6, MPZL1, MRC2, MRPL33, MRPS24, MRPS28, MST1R, MTAP, MTCL1, MTERF1, MTM1, MTMR12, MTMR7, MTTP, MTURN, MTUS1, MUC15, MYB, MYCBP2, MYCBPAP, MYEOV, MYH3, MYL12B, MYMX, MYO1B, MYOF, MYOM1, MYPN, MYRF, MYRFL, MYRIP, MYSM1, MYZAP, N4BP1, NAA25, NAALADL2, NAB2, NABP1, NAP1L3, NAP1L4, NARS2, NAV2, NBAS, NCK2, NCKAP5, NCOA2, NCOR2, NDC80, NDFIP2, NDRG1, NDRG4, NDST1, NDUFA12, NDUFB4, NDUFB6, NECTIN1, NEDD1, NEDD4, NEDD4L, NEIL3, NEMP2, NEURL1B, NFATC1, NFATC3, NFE2L1, NFIA, NFIB, NFKBIZ, NGF, NGRN, NHS, NHSL3, NIM1K, NIPAL1, NKD1, NLN, NMD3, NME9, NMNAT3, NMRK1, NMUR2, NOA1, NOD2, NOL4, NOL8, NOTCH4, NOX1, NOXO1, NPR3, NPY4R, NQO1, NR1D2, NR2F2, NRARP, NRBF2, NREP, NRG1, NRIP1, NRP2, NRXN3, NSD2, NSFL1C, NSMAF, NSMCE2, NSUN2, NTM, NTN4, NTRK2, NUAK1, NUBP1, NUDT12, NUP210, NXPH2, NYNRIN, OAF, OIT3, OLFML2A, OPCML, OPN5, OPRK1, OPTC, OR5K1, OR5K2, OR9Q1, ORM1, OSBPL1A, OSBPL3, OSBPL5, OSBPL6, OSBPL8, OSTF1, OTUD1, OTX1, OXNAD1, OXR1, P2RY1, P3H2, P3H4, PAG1, PAK6, PALLD, PALMD, PANX1, PAPOLG, PAPPA, PAPSS1, PARD3, PARD6B, PARD6G, PARL, PARP11, PARP12, PARP8, PARVA, PAX9, PBX1, PCCA, PCDH7, PCF11, PCLO, PCNX1, PCOLCE2, PDCD1LG2, PDE10A, PDE1C, PDE4D, PDGFB, PDGFC, PDLIM2, PDLIM5, PDS5A, PDZD2, PEDS1-UBE2V1, PEF1, PERP, PEX14, PFKFB3, PFKP, PGAP2, PGAP4, PGLYRP3, PGM1, PGM2, PHACTR1, PHACTR2, PHGDH, PHKB, PHLDB2, PID1, PIEZO2, PIK3C2G, PITPNA, PIWIL1, PJA1, PKIA, PKN2, PKP1, PKP4, PLA2G4B, PLA2G4E, PLA2G4F, PLA2R1, PLAA, PLAC8L1, PLAGL2, PLB1, PLCZ1, PLD1, PLEK2, PLEKHA1, PLEKHA5, PLEKHA6, PLEKHF1, PLEKHG3, PLEKHG6, PLEKHM3, PLIN2, PLK2, PLOD2, PLP2, PLPP3, PLRG1, PLSCR2, PLXDC2, PMAIP1, PMS2, PNN, PNOC, PNPT1, POC1B, POF1B, POLR1D, POMC, POU5F1B, PPARGC1A, PPARGC1B, PPFIBP2, PPIF, PPM1E, PPM1H, PPP1R14C, PPP1R1C, PPP1R36, PPP1R3C, PPP2R2A, PPP2R2B, PPP2R2C, PPP2R3A, PRAG1, PRDM1, PRDM14, PREP, PRKAG2, PRLHR, PRLR, PRMT6, PRMT8, PRND, PROC, PROM2, PRSS12, PRSS16, PRSS22, PRSS36, PRTFDC1, PSAT1, PSD2, PSKH2, PSMB9, PSMD10, PTAFR, PTGFRN, PTGS2, PTHLH, PTK2, PTP4A3, PTPN14, PTPN2, PTPN21, PTPRB, PTPRK, PTPRO, PTPRZ1, PUS10, PWWP2A, PXDC1, PYDC2, PYGL, PYGO1, QPCT, QSOX1, RAB12, RAB25, RAB27B, RAB30, RAB31, RAB35, RAB3GAP2, RAB7A, RAB9A, RABGAP1L, RABGGTA, RAC1, RAD18, RAD51AP2, RAD51B, RAG2, RALB, RALGAPA2, RANBP3L, RANBP6, RAP2B, RAPGEF1, RAPGEF2, RAPGEF5, RARB, RASA3, RASGEF1B, RASGRP1, RASSF10, RASSF9, RBBP8, RBFOX1, RBMS1, RBMS3, RBP1, RBP2, RBPJ, RBSN, RCBTB2, RCC2, RDH10, RDH12, REEP3, RFC3, RGPD3, RGS18, RGS20, RHCG, RHOB, RHOD, RHOF, RHOJ, RHOV, RIN3, RIT2, RND3, RNF122, RNF128, RNF133, RNF152, RNF20, ROBO1, ROBO2, ROR1, RP1L1, RPA3, RPL26L1, RPS23, RPS6KA2, RRAGD, RREB1, RRP1, RSAD1, RSPO2, RSU1, RTL9, RUBCN, RUFY3, RUNX1, RUNX2, RYK, S100A14, S100A16, S100A7, S100A9, S1PR3, SACK1A, SACK1B, SACK1F, SACK1G, SALL3, SASH1, SBF2, SC5D, SCAF4, SCIN, SCML1, SCN2A, SCN3B, SCNN1A, SCNN1B, SDC1, SDCBP2, SDK1, SDR16C5, SDR42E1, SDR9C7, SEC14L1, SEC61A1, SEL1L3, SELENON, SEMA3C, SEMA3E, SEMA4B, SEMA4F, SEPTIN10, SEPTIN9, SERBP1, SERGEF, SERP2, SERPINB1, SERPINB13, SERPINB2, SERPINB5, SERPIND1, SETBP1, SFN, SFR1, SFRP5, SFSWAP, SFXN5, SGK1, SGMS1, SGPL1, SGPP2, SH2D4A, SH2D6, SH3BGR, SH3BP4, SH3PXD2A, SH3PXD2B, SH3RF1, SH3RF2, SH3TC1, SHMT2, SHOC1, SHROOM2, SIAH1, SIAH2, SIGLEC15, SIKE1, SIM2, SIPA1L2, SIRPB2, SLAIN2, SLC10A6, SLC13A4, SLC14A2, SLC16A10, SLC16A14, SLC16A7, SLC18A1, SLC1A2, SLC20A2, SLC22A2, SLC22A23, SLC22A3, SLC23A2, SLC25A18, SLC25A31, SLC25A46, SLC25A51, SLC27A2, SLC28A1, SLC2A1, SLC2A12, SLC2A13, SLC31A2, SLC35D4, SLC35F4, SLC38A11, SLC38A4, SLC40A1, SLC44A3, SLC45A4, SLC49A4, SLC4A4, SLC60A2, SLC6A1, SLC7A1, SLC8A1, SLC9A2, SLCO3A1, SLITRK6, SMAD6, SMAD7, SMARCA2, SMCO1, SMCO4, SMO, SMOX, SMPDL3A, SMYD2, SMYD3, SNAI2, SNN, SNRK, SNRPE, SNTN, SNX10, SNX19, SNX24, SNX29, SNX32, SNX33, SOCS1, SOD3, SOFU1, SORL1, SOSTDC1, SOWAHC, SOX21, SOX5, SOX6, SOX7, SP110, SPACA1, SPATA13, SPATA17, SPATA18, SPATA31D1, SPATA31F1, SPATS1, SPATS2L, SPEF2, SPIDR, SPINK4, SPINK5, SPMIP2, SPMIP3, SPMIP5, SPOPL, SPP2, SPRED1, SPRED2, SPRR4, SPRY1, SPTB, SPTBN1, SPTBN2, SPTLC3, SPTSSA, SPTSSB, SQLE, SREK1IP1, SRP9, SRPK2, SSBP2, SSBP3, SSH1, SSPN, SSUH2, ST14, ST8SIA1, STAMBPL1, STAR, STARD13, STAT1, STAT4, STAU2, STEAP4, STK17A, STK39, STMND1, STN1, STOM, STON1-GTF2A1L, STON2, STOX1, STOX2, STT3B, STX19, STX2, SUCO, SUGCT, SULF1, SULT1B1, SULT1E1, SUSD1, SUSD4, SUSD6, SVIL, SYF2, SYNC, SYNE2, SYNJ2, SYNPO, SYNPO2, SYPL1, SYT2, SYT4, SYT5, SYT8, SYT9, TAB3, TAC4, TACC2, TACR2, TACSTD2, TAF1B, TAGLN2, TANC1, TAS2R16, TAS2R60, TBC1D1, TBC1D10A, TBC1D14, TBC1D4, TBCD, TBPL2, TBX3, TBXAS1, TCF7L1, TCF7L2, TCFL5, TCIM, TCP11, TCTN2, TEKT5, TENM3, TERF2IP, TET2, TEX13B, TEX26, TEX44, TF, TFAP2A, TFAP2B, TFAP2C, TFCP2L1, TFE3, TGFBR2, TGIF1, TGM5, THAP2, THSD1, THSD7B, TIAM1, TIMCC, TINCR, TIPARP, TIPE3, TJP2, TLCD3A, TLCD5, TLE1, TLE4, TLL1, TLR10, TLR5, TM4SF18, TMC1, TMC5, TMCC3, TMEM106C, TMEM11, TMEM123, TMEM131, TMEM131L, TMEM144, TMEM154, TMEM168, TMEM17, TMEM186, TMEM208, TMEM219, TMEM238L, TMEM242, TMEM244, TMEM254, TMEM265, TMEM40, TMEM45B, TMEM52B, TMEM61, TMEM64, TMEM81, TMEM86A, TMEM92, TMPRSS11E, TMPRSS11F, TMPRSS4, TMTC2, TNFAIP8, TNFRSF11B, TNFRSF19, TNFRSF21, TNFSF10, TNFSF18, TNFSF8, TNK2, TNNT2, TNS3, TOB1, TOM1, TOM1L1, TOMM5, TOP6BL, TP53AIP1, TP63, TPD52L1, TPMT, TPO, TPPP3, TPRG1, TRAF7, TRAFD1, TRAK1, TRAM2, TRIB1, TRIM2, TRIM29, TRIM32, TRIM34, TRIM55, TRIO, TRIP13, TRPC6, TRPM8, TRPS1, TRPV4, TRPV6, TRUB1, TSG101, TSHZ2, TSLP, TSNARE1, TSPAN14, TSPAN5, TSPAN9, TSPYL4, TSSK1B, TSSK2, TTC39A, TTC39C, TTC8, TULP4, TUSC1, TUT7, TWF1, TXN, TXNDC8, TXNRD1, TYW3, UBAC2, UBASH3A, UBASH3B, UBB, UBE2U, UBE2V1, UBN2, UBXN4, UFL1, UGT1A6, USP35, USP40, USP54, USP6NL, UTP11, UTRN, UVSSA, UXS1, VANGL1, VANGL2, VAV3, VCX3B, VDAC2, VEGFC, VGLL4, VIPR1, VLDLR, VNN2, VOPP1, VPS13A, VPS4B, VSIG1, VSIG8, VSNL1, VSTM4, VWA2, VWC2, VXN, WARS2, WASL, WDFY2, WDFY3, WDR31, WDR36, WDR37, WDR47, WDR59, WDR64, WDR89, WDR91, WFS1, WLS, WNT16, WNT2, WNT2B, WWC1, WWOX, XCL1, XKR5, XPNPEP1, XRRA1, XYLT1, YTHDC1, YWHAQ, YWHAZ, ZBED11, ZBED2, ZBTB18, ZBTB38, ZBTB43, ZBTB7C, ZC2HC1A, ZC3H12C, ZC3H15, ZC3HAV1L, ZCCHC2, ZDHHC22, ZDHHC3, ZFP36L1, ZFP64, ZFPM2, ZFR, ZMAT4, ZMYM5, ZNF133, ZNF184, ZNF185, ZNF219, ZNF254, ZNF281, ZNF318, ZNF365, ZNF395, ZNF460, ZNF474, ZNF532, ZNF543, ZNF608, ZNF648, ZNF664, ZNF672, ZNF675, ZNF703, ZNF770, ZNF827, ZPLD1, ZSWIM6, ZSWIM9, ZWINT
Column: 41467_2020_19702_MOESM8_ESM.xlsx-Sheet2-Unnamed_34
Caption: from each cell type were compared with the remaining samples, and a total of 1**4**  Supplementary Data 4

Genes (1160): A2M, ABCA7, ABCB6, ABCG1, ABHD14A, ABHD17C, ABHD8, ABL2, ACAP1, ACOT9, ACOX1, ACP3, ACTR1A, ACTR3, ADAM12, ADAM22, ADAM33, ADCK5, ADGRB2, ADGRE2, ADRA1B, ADRA2C, AGAP1, AGFG1, AGPAT4, AHNAK, AHSA1, AK4, AKIP1, AKR1B10, AKR7A2, AKR7L, ALDH16A1, ALDH1A3, ALDH9A1, ALDOA, ALG2, ALMS1, ALPK1, AMDHD2, AMOT, AMT, ANAPC11, ANG, ANGPTL1, ANGPTL4, ANGPTL8, ANKH, ANKRD13D, ANKS3, ANO1, AP3B1, AP3M1, AP3M2, APBB3, APH1B, API5, APLN, APLP2, APOBEC3G, APOL3, APOL6, APPL2, AQR, ARAP3, ARFGAP1, ARFGEF2, ARFGEF3, ARHGAP27, ARHGAP33, ARHGAP6, ARHGEF10, ARL1, ARL3, ARL4A, ARL8B, ARMC5, ARMC7, ARMH3, ARPC4, ARPC5L, ARVCF, ASAP1, ASAP2, ASCC1, ATAD2B, ATAD3B, ATF4, ATF5, ATF6, ATF7IP, ATL3, ATOH8, ATP10B, ATP10D, ATP1A3, ATP1A4, ATP5F1C, ATP5IF1, ATP5PF, ATP6V1B2, ATP6V1E1, ATP8B2, ATXN7L1, AVEN, AXIN2, B4GALT2, B4GALT5, BAALC, BACE1, BAG3, BAHD1, BATF2, BATF3, BBC3, BBOF1, BBS4, BBS5, BCAM, BCORL1, BCS1L, BECN1, BEND5, BFAR, BIN1, BIN3, BLNK, BMP6, BMP8B, BNC1, BORCS6, BPHL, BRAT1, BTBD6, BTF3, C12orf57, C12orf76, C14orf132, C19orf25, C19orf73, C1QTNF2, C1RL, C1orf159, C1orf162, C1orf35, C22orf39, C3orf18, C3orf38, C4B, C6orf89, C9orf78, CA12, CABYR, CACNA1E, CACNA1G, CACNA1I, CACTIN, CALM2, CAP1, CAPN10, CAPRIN1, CAPS, CAPZB, CASKIN1, CASP1, CASP2, CASP6, CAST, CATSPERZ, CBX7, CC2D1A, CCDC142, CCDC146, CCDC180, CCDC32, CCDC47, CCDC50, CCDC51, CCDC85B, CCN2, CCN5, CD109, CD209, CD40, CD47, CD53, CD86, CD8A, CD93, CD99, CDC23, CDC42BPB, CDC42EP2, CDC42EP5, CDH24, CDH3, CDK6, CDKN1A, CDKN1C, CDYL, CEACAM6, CELSR1, CEMIP, CEP126, CFAP410, CFD, CFTR, CGNL1, CHN1, CHRD, CHRNB2, CHST11, CILK1, CIRBP, CKAP5, CKB, CLEC3B, CLIC4, CLK3, CLMN, CLP1, CLPX, CMC4, CMIP, CNOT1, CNOT2, CNOT7, COA8, COG5, COL11A1, COL23A1, COL6A1, COL6A2, COMMD4, COPRS, CORO1C, COX6A2, CPE, CPEB1, CPZ, CRHR2, CROT, CRTC1, CRY2, CRYL1, CSNK1A1L, CSNK1E, CSNK2A1, CSTF3, CT47A11, CTCF, CTSB, CTSC, CTSF, CXCL12, CXCL9, CXorf38, CYB5R3, CYBB, CYFIP1, CYLD, CYP20A1, CYP4F2, DAAM2, DBI, DBN1, DCAF10, DCAF12, DCLK1, DCN, DDX51, DENND6A, DEPP1, DEPTOR, DERL1, DHX32, DKK1, DLGAP3, DMAP1, DOK6, DPAGT1, DPH5, DPH7, DPP7, DR1, DRAM1, DRAM2, DRD4, DRG1, DTNB, DTX3, DUS1L, DUSP22, DUSP8, DUX4, DYRK4, DYSF, EBF1, EDEM2, EEF1D, EGFL7, EGFL8, EGLN3, EIF2B2, EIF3D, EIF4A1, ELANE, ELAVL1, ELMOD3, ELN, ENKD1, ENOSF1, EOLA2, EPC2, EPM2AIP1, EPOP, EPOR, ERP44, ETS2, ETV3, EVA1A, EXOC3, EXOC3L2, EXOC7, EXOG, EXOSC7, EXTL3, F10, F2R, FAABTP, FAF2, FAHD1, FAM110D, FAM117A, FAM120A, FAM131C, FAM156A, FAM222B, FARSB, FASTK, FBLN1, FBLN2, FBLN7, FBRSL1, FBXL15, FBXL17, FBXL6, FBXW5, FCRLB, FECH, FGF12, FGFR1, FHIP1B, FHIP2A, FHIT, FIP1L1, FKBP9, FLYWCH1, FOXQ1, FRMD4A, FRMPD3, FUCA1, FUNDC1, FXYD1, G3BP2, GABRP, GAK, GAL3ST1, GALNT11, GALNT12, GALNT16, GALT, GAMT, GAPVD1, GAS1, GATD1, GBF1, GBP1, GBP2, GCNA, GDNF, GIGYF1, GJC2, GLI1, GLRB, GNAL, GNAQ, GNB5, GNG12, GNPDA1, GON4L, GORASP2, GOT2, GPER1, GPN2, GPR119, GPR150, GPR153, GPR162, GPR20, GPS1, GPSM1, GPX2, GPX3, GRB2, GRIN2D, GSPT1, GTF2I, GTF3C3, GULP1, GUSB, GZMA, GZMH, H2AC17, H2AJ, H3-3A, HACD3, HAGH, HCFC1R1, HCK, HCN2, HCN4, HDAC4, HDDC3, HERC5, HERC6, HES7, HIPK1, HIVEP3, HMBOX1, HMGN3, HMGXB4, HMHB1, HNRNPA1, HNRNPA1L2, HNRNPA3, HNRNPDL, HNRNPF, HOMER3, HOXA13, HOXA3, HOXD4, HPS5, HRH1, HRK, HS2ST1, HSP90AB1, HSPB3, HTRA2, HUWE1, HYI, ICA1, ICAM1, ID1, IDH3A, IDO1, IDUA, IER5, IFFO1, IFI16, IFIT3, IFITM1, IFITM5, IFT122, IGFBP3, IGFBP7, IGIP, IGSF10, IGSF21, IL11RA, IL13RA1, IL16, IL17D, IL17RD, IL18BP, IL1R1, IL2RB, IL6, IL7, ILKAP, INAFM1, INPP1, INSYN1, IQCN, IQGAP1, IRF9, IRS1, IRX2, ISY1, ITM2A, ITPRIP, KANK2, KANSL1, KANSL3, KATNAL1, KAZALD1, KBTBD11, KBTBD2, KCMF1, KCNJ15, KDELR2, KIAA0319L, KIAA0930, KIAA1191, KIF26B, KIFC2, KLC1, KLF10, KLF16, KLHDC7B, KLHL15, KLK3, KMT2C, KPNA1, KRTAP2-4, KRTAP4-1, LACTB2, LAMA3, LAMB2, LAMP3, LAP3, LAPTM4B, LBH, LBX1, LCE5A, LCMT2, LDHA, LFNG, LIMA1, LIMK2, LIMS1, LIMS2, LIPC, LMO7, LMTK1, LRFN4, LRRC25, LRRC45, LRRC59, LRRC8C, LRRN1, LSAMP, LSG1, LSM7, LTBP3, LTBP4, LTF, LYRM7, LZTR1, M6PR, MAFG, MAFK, MAGEH1, MAGEL2, MAN2C1, MAOB, MAP3K11, MAP3K5, MARVELD1, MAST4, MATN4, MCL1, MCM3AP, MDP1, ME2, MED1, MEGF6, METTL13, METTL26, MEX3B, MEX3D, MFAP4, MIB2, MICAL1, MICAL2, MICU1, MIMS2, MIPEP, MKLN1, MLKL, MMAA, MMADHC, MMP1, MMP23B, MMP3, MMP7, MOB1A, MORF4L1, MPC1, MR1, MRNIP, MRPL15, MRPL30, MRPL33, MS4A6A, MSX1, MTERF4, MTHFD1L, MTMR4, MUS81, MXD4, MYC, MYCBP, MYH3, MYO15B, MYOF, MYOZ3, MYRIP, MZF1, N4BP1, NACAD, NAMPT, NAPEPLD, NAT9, NCAPH2, NCOA4, NDUFA9, NDUFB2, NDUFC2, NDUFV1, NECAP2, NEIL1, NFAT5, NFE2L1, NFIL3, NFIX, NFKB1, NFX1, NFYA, NIBAN2, NIN, NISCH, NKG7, NKX2-8, NLGN1, NME3, NNMT, NOL9, NOLC1, NOP53, NOP56, NOX4, NPAS2, NPAS3, NPBWR1, NPEPL1, NPEPPS, NRBF2, NT5C2, NT5DC1, NTHL1, NUAK2, NUDT16L1, NUP88, OAS3, OASL, OBSL1, ODAD4, OGN, OLFML3, OPHN1, OSMR, OSR2, OTUD5, OTUD7A, P2RY14, P3H3, P4HTM, PA2G4, PABPC1, PABPC3, PAFAH1B1, PALB2, PANX1, PARD6G, PARP10, PARP8, PARP9, PATL1, PBLD, PBX1, PCBP4, PCDHB14, PCDHB9, PCDHGA8, PCGF5, PCNX2, PDCL, PDE2A, PDE4B, PDE6D, PDGFB, PDGFRL, PDHB, PDIA3, PDIA6, PDK4, PDLIM1, PDPN, PELO, PEX3, PFKL, PGAM1, PGPEP1, PHETA1, PHF11, PHF20, PHF5A, PHOX2A, PHRF1, PIANP, PIAS1, PID1, PIEZO2, PIGQ, PIGW, PITPNB, PKD1, PKN2, PLA2G2A, PLA2G3, PLAU, PLEK2, PLEKHB2, PLEKHG4, PLEKHH3, PLGRKT, PLPP3, PLTP, PLXNC1, PMS2, PNKD, PNMA3, PNMA5, PNMT, POFUT2, POGLUT1, POGZ, POLE4, POLR1D, POLR1E, POLR3C, POLRMT, POM121, POMT1, POSTN, POU2AF3, POU2F1, PPFIA3, PPIA, PPIAL4A, PPIC, PPIL2, PPOX, PPT1, PRDM1, PRDM6, PRMT6, PRMT7, PRNP, PRORP, PRPF6, PRR15L, PRR5, PRR7, PRRC2B, PRRT2, PRSS23, PRXL2C, PSD3, PSENEN, PSMB1, PSMB8, PSMB9, PSMD1, PSME4, PSMG2, PSORS1C2, PTGES3, PTGR1, PTGR3, PTK2, PTOV1, PTPN1, PTPN11, PTPN2, PTPRG, PTTG1IP, PUSL1, PXDN, PZP, R3HDM1, RAB10, RAB11FIP3, RAB24, RAB29, RAB32, RAB34, RAB40B, RABAC1, RABEP2, RAD54L2, RADIL, RAE1, RANBP9, RAP1GDS1, RAP2B, RARS2, RAVER1, RBBP4, RBBP9, RBCK1, RBM10, RBM14, RBMS2, RBMS3, RBMX, RCAN1, RCOR2, RCOR3, RECK, RECQL5, RELB, REV3L, RGN, RGS11, RGS22, RHBDF1, RHNO1, RHOT2, RIN2, RIOK1, RIOX2, RIPK1, RNASEK, RNF121, RNF135, RNF14, RNF144B, RNF216, RNF217, RPGRIP1L, RPL14, RPL17, RPL34, RPL36A, RPS14, RPS27, RPSA, RRAS2, RSL1D1, RTCB, RTL8A, RTN3, RUNX1, RUSF1, RXYLT1, S100A9, SAFB2, SAP25, SART3, SAT1, SAT2, SBNO1, SCARB1, SCARB2, SCO1, SCRN2, SDR9C7, SEC31B, SEC63, SELENBP1, SELENOO, SEMA3B, SEMA3D, SENP6, SERBP1, SERGEF, SERPINA5, SERPINE1, SETBP1, SETD4, SF3A1, SFI1, SFXN5, SGK1, SGSM2, SGSM3, SGTA, SH3BP4, SHARPIN, SHQ1, SIGIRR, SIK1, SIK3, SIRT5, SIVA1, SIX1, SLAIN2, SLAMF7, SLC15A4, SLC16A10, SLC25A42, SLC25A43, SLC26A11, SLC29A1, SLC2A4RG, SLC2A8, SLC31A1, SLC33A2, SLC35E2B, SLC38A10, SLC39A1, SLC39A13, SLC44A1, SLC45A3, SLC48A1, SLC49A4, SLC66A2, SLC67A1, SLC71A1, SLC7A6, SLC7A6OS, SMAP1, SMAP2, SMARCC2, SMARCE1, SMIM11, SMPD4, SNAPC4, SNTA1, SNX21, SNX22, SNX3, SOBP, SOD2, SOD3, SOX1, SOX18, SOX3, SOX4, SOX7, SP100, SP110, SP5, SPACA6, SPG7, SPIN2B, SPIN3, SPIN4, SPMIP4, SPPL2B, SPSB3, SPTLC1, SSBP2, SSH1, SSPN, ST13, ST8SIA1, STAM2, STARD9, STAT1, STAT3, STEAP3, STK11, STK38L, STMN3, STOM, STX10, STX16, STX4, STXBP5, SUCLG2, SUGP1, SULF1, SVEP1, SWAP70, SYCE1L, SYK, SYNE2, TAF1C, TAP1, TBC1D1, TBC1D22B, TCF7L2, TCP11L1, TEDC1, TELO2, TENT5A, TFAP2A, TFF3, TGFBRAP1, THAP1, THBS1, THSD1, TIMM23, TLR1, TLR3, TM2D2, TMA7, TMED10, TMEM120B, TMEM121, TMEM129, TMEM158, TMEM175, TMEM185B, TMEM240, TMEM248, TMEM259, TMEM268, TMEM39A, TMEM64, TMEM69, TMEM80, TMEM8B, TMEM98, TMPRSS4, TMUB1, TNC, TNFAIP2, TNFAIP3, TNFRSF12A, TNFRSF14, TNFRSF25, TNFSF12, TNFSF4, TNRC18, TNRC6B, TNS2, TNXB, TOR1B, TP53INP1, TPM1, TPM3, TPM4, TPP1, TPSG1, TRAF2, TRAF3IP2, TRAF5, TRIB2, TRIM13, TRIM14, TRIM25, TRIM56, TRIM69, TRIO, TRIQK, TRMT6, TRMU, TRO, TSPAN10, TSPAN2, TSPYL2, TSR1, TUB, TUBGCP6, TWIST1, TWIST2, TXNDC12, UBAP1L, UBD, UBE2D1, UBE2D2, UBE2G1, UBE2L6, UBL3, UBXN1, UBXN6, UFC1, UGCG, UGT1A6, ULK3, UNKL, USP10, USP20, USP3, USP47, USP48, UTP25, UTS2R, UXT, VASN, VAT1, VCL, VDAC1, VDR, VEGFB, VEZF1, VPS13B, VPS26C, VPS9D1, VSNL1, WAC, WARS1, WASHC1, WASHC2C, WBP11, WDFY3, WDR1, WFDC12, WNT10A, WNT6, WTAP, XPOT, XRCC1, XRN2, YBX3, YIPF1, YIPF5, YJU2B, YPEL4, YWHAH, ZBED3, ZBED8, ZBTB20, ZBTB24, ZBTB4, ZBTB44, ZBTB7A, ZCCHC14, ZCWPW1, ZFAND5, ZFP36L2, ZFPM1, ZFTRAF1, ZGPAT, ZHX3, ZNF101, ZNF133, ZNF138, ZNF182, ZNF205, ZNF207, ZNF276, ZNF302, ZNF317, ZNF322, ZNF467, ZNF492, ZNF503, ZNF521, ZNF562, ZNF573, ZNF575, ZNF579, ZNF586, ZNF594, ZNF655, ZNF664, ZNF678, ZNF706, ZNF771, ZNF775, ZNF784, ZNF853, ZNF862, ZNHIT1, ZNRF1
Column: 41467_2020_19702_MOESM13_ESM.xlsx-Sheet1-Unnamed_1
Caption: the correlation analysis, genes response to the MMF treatment (Supplementary Fig. 6a, Supplementary Data **9**)  Supplementary Data 9

Genes (53): ATF2, BACH1, CLOCK, CTCF, CTCFL, DMRT1, E2F1, E2F3, E2F4, E2F6, E2F7, EBF1, EGR2, ESRRB, FOXP1, GATA1, GATA3, GRHL2, HNF4A, IRF1, IRF2, KLF1, KLF10, KLF3, KLF4, KLF9, MAFK, MEF2C, NF1, NFE2, NR1H4, NR2C2, NR4A1, NR5A2, PAX5, PAX8, POU3F3, POU5F1, RFX5, SF1, SNAI2, SP1, STAT6, TCF3, TCF4, TEAD2, TP53, TP73, USF2, ZIC3, ZNF382, ZNF41, ZNF415
Column: 41467_2020_19702_MOESM10_ESM.xlsx-Sheet1-Supplementary_Data_6_TF_enrichment_in_each_normal_samples
Caption: with DNA accessibility data from ATAC-seq, we can predict the regulome of each cell type**6**  Supplementary Data 6

Paper: PMC7672105 (part 4 of 4)
